Source: Rummagene, which extracts columns of genes from supplementary tables. Genes are given as human symbols even where the study used another organism, and not in the table's order.

Genes (15): FABP4, MYH1, LDB3, VAPA, CDK4, HSPB8, FABP3, TCEAL1, XIRP1, PARK7, ACSL1, EIF1, GAPDH, ANKRD23, SLC25A6
Column: genes-16-00520.nxml-Table_2-Target_Gene

Genes (8): CDKN1B, MYH1, CDKN2B, LIF, FGF13, FMNL1, CDKN2C, LMOD2
Column: genes-16-00520.nxml-Table_4-Gene

Paper: PMC12110823
